Gene lists read by software from the paper's tables and supplementary files (Rummagene). Names were converted to human gene symbols, whatever the organism studied; row order is not kept.

Genes (17): AHCYL1 ANXA4 CSF2RA CYTL1 HK3 ID1 L3MBTL3 MAP4K5 MOCS3 NOPCHAP1 NUP133 PINK1 PNLIPRP2 PTS SERPINB6 TDRKH VEGFC
Column: mmc1.docx-14-Gene
Caption: Supplementary Information

Paper: PMC10758715
